Source: Rummagene, which extracts columns of genes from supplementary tables. Genes are given as human symbols even where the study used another organism, and not in the table's order.

Genes (48): ABCE1, ADAR, AMFR, BOP1, CIAO1, CORO7, DDX17, DDX5, ERH, ERP29, FEN1, GNL3, GTF2I, GTPBP4, HNRNPK, HNRNPL, HNRNPM, HNRNPU, MATR3, MYDGF, MYH10, NOLC1, NOP56, NOP58, PARP1, PDCD11, PHF6, PHGDH, POF1B, PRDX4, RBM14, RBM39, RBMX, RRP1, SAFB, SARM1, SRPRB, SRRM2, SRSF3, STUB1, TP53, TRA2B, TRIM28, U2AF2, U2SURP, UBTF, USP13, XRN2
Column: lnad040_suppl_Supplementary_Tables_S1.xlsx-SARM1-interacting_proteins-Protein_name

Genes (52): AMFR, CALU, CDK4, CENPV, CHD4, CIAO1, COPG1, COPS4, CSE1L, DDX18, DDX3X, DDX5, DHX30, EIF3K, ERP29, ETFA, FEN1, FHL1, G3BP2, GNL3, GTPBP4, HNRNPM, MLEC, MYH10, NOC3L, NPM1, NSA2, PABPC4, PDCD11, PDE12, PDIA3, PDIA6, PRDX4, PSPC1, RACK1, RBBP7, RBMX, RCN1, RRP1, RRP12, SARM1, SF3A1, SNRPD1, SRRM2, SRSF9, SUPT5H, TRIM28, TRMT1L, U2AF2, UBE2O, USP13, XRN2
Column: lnad040_suppl_Supplementary_Tables_S2.xlsx-ARM-interacting_proteins-Protein_name

Paper: PMC11749472
